Paper: PMC4236689 (part 2 of 4)
Source: Rummagene, which extracts columns of genes from supplementary tables. Genes are given as human symbols even where the study used another organism, and not in the table's order.

Column: s12918-014-0093-3-S1.xlsx-Sheet1-Topic14
Caption: loss and maximum likelihood approach in a space of the number of topics between **1**  Additional file 1: Table S1Top 300 genes that represent each topic  Click here for file
Genes (278): ABCC3, ABCC4, ABCC6, ABCE1, ABHD4, ACLY, ACO2, ACOT4, ACYP1, ADRM1, AFG3L2, AIMP2, AKR7A3, ALDH1B1, AMD1, ANP32B, ANXA7, APEX1, API5, AQP8, ASNS, ASNSD1, ATAD3A, ATIC, ATP5IF1, ATP6V1G1, AVPR1A, BCS1L, BMF, BOP1, BUD23, C1S, CA2, CACYBP, CAVIN3, CCT2, CCT3, CCT4, CCT5, CCT8, CGRRF1, CHORDC1, CIAPIN1, CLTB, CMAS, COPS5, COQ8A, CPT2, CREG1, CRYL1, CTPS1, CXCL12, CYP1A1, CYP7A1, DAAM1, DDX1, DHRS7, DHX15, DNAJA1, DNAJB1, DPH5, EBNA1BP2, ECI1, EEF1B2, EEF1D, EIF2S2, EIF3B, EIF3C, EIF3G, EIF5, ELOVL5, EMC6, ENTPD5, EPHX1, FADS2, FAM89A, FARSB, FASTKD2, FBL, FGF21, FMO1, G6PC1, GADD45B, GAR1, GCH1, GCLC, GCLM, GMPS, GNL3, GPX2, GSR, GSS, GSTA5, GSTM4, GSTP1, GTF2H1, HAMP, HES6, HIBCH, HIKESHI, HMGCR, HMOX1, HNRNPAB, HSDL2, HSP90AB1, HSPA1B, HSPB8, HSPH1, HTATIP2, IARS1, IFRD2, IGFALS, IMPDH2, INSIG2, IPO4, IPO5, IPO7, KCMF1, KTI12, KYNU, LARS1, LGALS8, LTBR, MAP2K3, MCRIP2, MDM2, ME1, MGAT4B, MGST2, MIX23, MRPL49, MRPS18B, MRPS34, MTMR7, NAA10, NAA15, NAP1L1, NARS1, NDUFAF4, NIFK, NOCT, NOP16, NOP56, NOP58, NPAS2, NPLOC4, NQO1, NSFL1C, NSUN2, NUDT7, OAF, OAT, OSGIN1, PA2G4, PACSIN2, PAK1IP1, PFDN2, PGAM5, PHGDH, PI4K2B, PIP4P2, PIR, PKLR, PLA2G12A, PLAA, PNO1, POLR3G, POR, PPAT, PPCS, PPIL3, PPM1G, PRDX6, PRMT3, PRMT5, PRPF19, PSAT1, PSMA1, PSMA2, PSMA4, PSMA5, PSMA7, PSMB2, PSMB4, PSMB5, PSMC1, PSMC2, PSMC3, PSMC4, PSMC5, PSMD1, PSMD12, PSMD13, PSMD14, PSMD2, PSMD3, PSMD4, PSMD5, PSMD6, PSMD7, PSMD8, PSME3, PSME4, PSMG2, PSPH, PTGR1, PTPN21, PTPRF, PYGL, RAD23B, RAF1, RAN, RANGRF, RPRM, RRP15, S1PR1, SCD, SDS, SERBP1, SERPINA6, SERPINI2, SETD4, SEZ6, SGF29, SGK1, SLC25A25, SLC35E3, SLC3A2, SLC48A1, SLC6A6, SLC6A9, SLCO2A1, SNX10, SPRYD7, SQSTM1, SREBF1, SRM, SRSF4, SRXN1, STAC3, STBD1, STIP1, STRAP, SULT1C3, TARDBP, TBL3, TFRC, THRSP, THUMPD3, TIMCC, TIMM9, TM2D3, TMEM147, TMEM62, TNFRSF1A, TOMM5, TRIB3, TSKU, TUBA4A, TXN, TXNL1, TXNRD1, UBQLN1, UBXN4, UGDH, UGT2B7, UMPS, USP10, USP14, UTP11, UTP4, WDR46, XPOT, YARS1, YARS2, YWHAG, ZFAND2A, ZNRD2

Column: s12918-014-0093-3-S1.xlsx-Sheet1-Topic15
Caption: loss and maximum likelihood approach in a space of the number of topics between **1**  Additional file 1: Table S1Top 300 genes that represent each topic  Click here for file
Genes (281): A2M, AARSD1, AASS, ACY1, ADH4, ADH7, AKR7A3, ALDH1A1, ALG8, ALYREF, ANAPC5, ANP32B, ANP32E, ARHGAP11A, ARL6IP1, ASF1B, ASPM, ASS1, ATP5IF1, ATP6V1D, ATR, AURKA, AURKB, BCL7C, BEX3, BLM, BLMH, BUB1, BUB1B, BUB3, C4B, C6, CACYBP, CBX5, CCNB1, CCNE2, CCNF, CCNG1, CCT5, CDC20, CDCA2, CDCA7, CDCA8, CDK1, CDKN1A, CDKN2C, CDKN3, CDT1, CENPF, CENPK, CENPL, CENPM, CENPN, CENPT, CENPW, CEP20, CHEK1, CITED2, CKAP2, CKAP5, CLDN2, CNIH1, CNIH4, COMT, CPS1, CRYL1, CSE1L, CSRP2, CYP27A1, CYP7A1, DCLRE1A, DDX39A, DDX39B, DEK, DHRS7B, DLGAP5, DNAJC9, DPY30, DPYD, DSCC1, DTYMK, DYNLT1, E2F8, ECT2, EEF1B2, EFNA1, EPHX1, ESPL1, ETHE1, EZH2, F12, FABP2, FAM111A, FANCB, FBXO5, FEN1, FKBP3, FMO1, FOXM1, FUS, G6PC1, GADD45G, GINS1, GINS4, GLRX3, GLS2, GMNN, GNMT, GPR19, GPSM2, GPT, GSR, GTSE1, H1-10, H2AX, H2BC9, HAMP, HAT1, HAUS1, HAUS4, HIKESHI, HIRIP3, HLTF, HMGN1, HMGN3, HMMR, HNRNPL, HSD17B2, HSPB1, HSPE1, IGFBP1, IMPDH2, IQGAP3, ITGB3BP, JPT1, KIF11, KIF18B, KIF20A, KIF20B, KIF22, KIF2C, KIF4A, KIFC1, KNSTRN, KNTC1, LIG1, LSM3, LSM4, MAD2L1, MAN2B1, MAP3K20, MAP4K4, MAT1A, MBOAT1, MCM2, MCM3, MCM4, MCM6, MCM7, MELK, MGMT, MMS22L, MND1, MRPL13, MRPL18, MRPL49, MRPS12, MYEF2, NAA38, NAP1L1, NASP, NCAPD2, NCAPD3, NCAPH, NCAPH2, NDE1, NME1, NMRAL1, NOCT, NQO1, NUCKS1, NUDCD2, NUF2, NUP155, NUP205, NUP37, NUP93, NUPR1, NUSAP1, NXT1, OAF, OAT, OLA1, PBK, PCNA, PCTP, PDE4B, PGP, PITHD1, PKLR, PLEK2, PLK1, PLK4, PLPP2, POLD1, POLD2, POLE, POLE2, PPIL3, PRC1, PRIM1, PRODH, PTTG1, RACGAP1, RAD21, RAD51, RAN, RBBP7, RBMX, RECQL, REEP4, RFC2, RFC3, RFC4, RFC5, RNASEH2A, RNF26, RPA2, RPA3, RPL11, RPS5, SACK1D, SAXO6, SCOC, SDS, SGK1, SIVA1, SKA1, SLBP, SLC25A25, SLCO2B1, SMC2, SMC4, SNRPA, SPC25, STAC3, SUV39H1, SYNM, TACC3, TAMM41, TAT, TBC1D31, TCEAL9, THOC7, THRSP, TIMELESS, TIMM13, TIMM21, TMEM120A, TMPO, TOP2A, TOPBP1, TRIM59, TTK, TUBB, TUBB6, TUBG1, TUBGCP2, TYMS, UBE2C, UBE2T, USP1, VANGL1, VPS36, WEE1, XPO1, XRCC6, YWHAH, YWHAQ, ZDHHC2, ZWILCH

Column: s12918-014-0093-3-S1.xlsx-Sheet1-Topic16
Caption: loss and maximum likelihood approach in a space of the number of topics between **1**  Additional file 1: Table S1Top 300 genes that represent each topic  Click here for file
Genes (262): AADAC, ABAT, ABHD1, ABHD17A, ABHD6, ABTB1, ACBD4, ACOT13, ACP2, ACSS2, ACY3, ADH4, ADI1, ADRA1B, AGA, AGMAT, AKR1C3, ANKRD46, ANP32A, ANPEP, ANXA4, AQP9, ARAP1, ARHGAP8, ARMC9, ASGR2, ASNS, AVPR1A, BBS2, BCKDHA, BLOC1S1, BMF, BMP1, BRI3, CARHSP1, CBR4, CCDC107, CCDC28A, CCNG2, CCNI, CD59, CD82, CDH2, CETN2, CLDN1, COG4, COQ10A, COQ8A, CPNE3, CPPED1, CRYZ, CTSF, CXCL12, CYB5R3, CYB5R4, CYP7A1, CYP8B1, DAAM1, DAB2IP, DHCR7, DHRS3, DPYD, DPYS, ECHS1, EGF, EHHADH, EI24, EIF2AK1, ENPP1, ENPP2, ENPP3, EPCAM, ERGIC3, ETNK2, EXTL1, FAABTP, FAAH, FAHD2A, FBXW5, FCHSD2, FGGY, FMO1, FN3K, FOXA1, FUCA2, FZD8, GABARAPL2, GALM, GALNT11, GCAT, GCDH, GCGR, GCHFR, GLRX, GPR155, GPRC5C, GPT2, GSAP, GSDMD, GUSB, HACL2, HDDC3, HDHD3, HELLS, HES6, HEXB, HINT3, HOGA1, ID4, IGF2BP3, IRF6, ISOC1, IYD, KANK1, KHK, KLC4, KLHL7, KMO, LAP3, LHPP, LIAS, LIMS2, LIN7A, LINGO4, LRAT, LRP11, LRP5, LRPAP1, LRRC8D, LYPLAL1, MACROD1, MAP2K6, MCCC2, MCEE, METTL23, MINDY3, MKNK2, MOSPD3, MPDZ, MPPE1, MPST, MSRB2, MTFMT, MTHFS, NAPRT, NFIB, NIPSNAP1, NME3, NMRAL1, NQO2, NT5E, NTPCR, NUDT12, NUDT18, NXT2, OAF, OAZ2, OPLAH, OSBPL11, PANK1, PCMTD2, PDCD4, PDK1, PDK2, PDZK1, PERP, PGAP2, PHTF1, PHTF2, PHYHD1, PIGP, PIK3C2G, PKP4, PLBD2, PLEKHB1, PLPP3, PMVK, PNKD, POLD4, PPA2, PPDPF, PPFIBP2, PPP1R14A, PRKRA, PTGR1, PTPRF, PXYLP1, RAB17, RAB38, RAB40B, RBBP9, RBL2, RCBTB2, RDH5, RDX, RNF128, RNF141, RTP3, RXRG, SAT2, SCRN2, SEC14L2, SELENBP1, SEMA4G, SERPINA7, SESN1, SEZ6, SGPL1, SHPK, SIAE, SIGIRR, SIRT3, SIRT5, SLC16A7, SLC19A2, SLC22A7, SLC23A1, SLC29A1, SLC2A5, SLC2A9, SLC43A1, SLC46A3, SLC6A12, SLCO2A1, SLCO2B1, SPG21, ST8SIA3, STRBP, STX2, STX7, STXBP3, SULF2, SUOX, TBC1D31, TBC1D8, TCEA3, TESK2, TEX264, TGFBI, THNSL2, TLE5, TMEM140, TMEM218, TMEM219, TMEM9, TMEM98, TMLHE, TRIB3, TRIM14, TRIM5, TRIM6, TSKU, TTC36, TYW1, VEPH1, WDR6, XKR8, XPNPEP2, XYLB, XYLT2, YIPF1, YPEL5

Column: s12918-014-0093-3-S1.xlsx-Sheet1-Topic17
Caption: loss and maximum likelihood approach in a space of the number of topics between **1**  Additional file 1: Table S1Top 300 genes that represent each topic  Click here for file
Genes (260): AADAT, ABCA8, ABCB6, ABCC3, ABCC6, ABCG5, ABCG8, ABHD2, ABHD4, ACAD9, ACSM2A, ACSM5, ACSS2, ACYP2, ADGRG2, ADH4, ADIPOR2, ADORA2B, AFM, AGT, AGXT, AHR, AKR1C1, AKR1D1, AKR7A2, AKR7A3, ALDH1A1, ALDH1B1, ALDH1L2, AMACR, ANO10, ANXA7, AOX1, APOA4, APOC2, APP, ASNS, ASPG, ATF5, ATP5IF1, BMF, C1QBP, C6, CA2, CAVIN3, CCND1, CD14, CDH17, CHCHD6, CIB2, CIDEA, CLDN1, CLDN2, CLTB, CNDP2, COQ10A, CPPED1, CREM, CRYL1, CSRP1, CTSD, CXCL12, CXCL9, CYB5A, CYP1A1, CYP1A2, CYP26A1, CYP51A1, CYP8B1, DAP, DDAH1, DDC, DECR1, DEXI, DHCR7, DHDDS, DHRS1, DHRS7, DMGDH, DUSP1, ECHDC1, EGF, EPCAM, EPHX1, FBP1, FCER2, FDFT1, FKBP11, FKBP8, FOXA3, G0S2, G6PC1, GADD45G, GCHFR, GCLM, GDA, GHITM, GK, GLRX2, GLS2, GNMT, GOT1, GPLD1, GPX2, GSR, GSTA3, GSTA5, GSTM1, GSTM2, GSTM3, GSTM4, GSTP1, GSTT1, H1-0, H4C2, HAL, HAMP, HAO1, HAO2, HBB, HDHD3, HEBP2, HEXIM1, HIBCH, HMGN3, HPRT1, HSDL2, HSPB1, HTATIP2, IDI1, IGF2BP3, IGFALS, IGFBP3, IL17RA, IL33, INHBC, INMT, ISYNA1, ITIH1, IVD, KCNN2, KRT8, KYNU, LBP, LCAT, LECT2, LIN7A, LIPC, LRTM2, LTC4S, MANBA, ME1, MFSD2A, MGAT4B, MGP, MGST2, MLEC, MMD2, MME, MMGT1, MRPS18B, MSMO1, MTMR7, NAT8, NIPAL2, NOX4, NQO1, NR1I3, NR3C1, NT5E, NUPR1, OAF, OAT, OLA1, PAPSS2, PARP1, PC, PHGDH, PHLDA3, PHYH, PIK3C2G, PIR, PKLR, PLA2G12A, PLIN2, PLPP3, PMVK, POLD4, POR, PRDX6, PRKACA, PRODH, PSAT1, PSMB4, PSMB7, PSMD14, PSMD8, PTGR1, PTPRF, PYCR1, R3HDM2, RAB7A, RBP1, REEP6, RETSAT, REXO2, RGN, RMDN2, S1PR1, SBSPON, SCD, SDS, SELENBP1, SERPINA10, SERPINA4, SERPINA7, SEZ6, SGK1, SGPL1, SLC16A7, SLC17A2, SLC22A1, SLC22A7, SLC22A8, SLC25A13, SLC25A25, SLC25A39, SLC35E3, SLC38A4, SLC39A4, SLC66A2, SLC6A6, SMAGP, SQLE, SRD5A1, SREBF1, STAC3, SULT1B1, SYTL2, TAT, TFRC, TGFBI, TKFC, TKT, TM7SF2, TMEM205, TMEM97, TXN, UBD, UBE2E3, UGDH, UGGT1, UGT2A1, UGT2B15, UGT2B7, VAMP7, VNN1, WSB1, XIAP, ZDHHC2

Column: s12918-014-0093-3-S1.xlsx-Sheet1-Topic18
Caption: loss and maximum likelihood approach in a space of the number of topics between **1**  Additional file 1: Table S1Top 300 genes that represent each topic  Click here for file
Genes (268): AADAC, AADAT, ABAT, ABCC3, ABCC6, ABLIM3, ACOT1, ACOT2, ACOT9, ACSL1, ADHFE1, ADRA1B, AFM, AGT, AIG1, AKR1C3, AKR7A3, ALDH1A1, ALDH1L2, ANXA2, ANXA4, ANXA5, ANXA7, APCS, APOA2, APOA4, APOC1, APOM, APP, AQP7, ARHGDIA, ARHGEF2, ARSB, ASAH1, ASL, ASNS, ASPG, ATP5IF1, ATP6V1D, AVPR1A, B4GALT5, BAAT, BBOX1, BDH1, BEX3, BMF, BTG2, BTG3, C6, C8G, CA2, CASP4, CBS, CCL2, CCND1, CCNG1, CCT4, CD151, CD24, CD276, CD44, CD63, CDC50B, CGREF1, CHDH, CIDEA, COQ8A, CPQ, CRIP2, CSRP2, CTSL, CXCL12, CYP1A2, CYP4B1, DAO, DDC, DDIT3, DDX39A, DENND2D, DHRS7, DPP7, DPT, DPYS, DSP, DUSP16, EBNA1BP2, EEF1B2, EEF1D, EIF1AX, EIF3G, ELOVL5, ENC1, ENPP2, ENPP3, EPCAM, ETS2, FABP2, FABP7, FAM3C, FAT1, FGF21, FKBP11, FLVCR2, FTCD, FXYD1, GLRX3, GLS2, GNAI1, GNMT, GPLD1, GPNMB, GPX2, GSS, GSTA5, GSTM3, GSTM5, GSTP1, HADH, HAL, HAO2, HEBP2, HEXIM1, HMGN1, HMGN3, HSPB1, ICA1, ID1, IGF2R, IGFALS, IGFBP1, IGFBP2, IMPDH2, INHBC, INMT, INSIG2, IPO4, IPO5, ITGB1, IVD, KHK, KLF6, KMO, KRT19, KRT8, KYNU, LCN2, LGALS2, LGALS3, LIPC, MANBA, MAOB, MASP1, MBD2, MDM2, MFGE8, MGAT4B, MGMT, MIMS2, MMP12, MTMR7, MYADM, NAT8, NDRG2, NEURL3, NIPAL2, NOX4, NPDC1, NUPR1, OAF, OAT, OTC, PC, PDCL3, PHGDH, PKLR, PLA1A, PLA2G12A, PLEKHB1, PLPP2, PMM1, POLR1D, POLR3G, PPL, PPP1R3B, PPP2CB, PPP2R1B, PRODH, PSAT1, PSMG4, PTER, PTGFRN, PTPRD, PVR, PXMP2, PYCR1, R3HDM2, RAB30, RANGRF, RBM3, RBP7, REEP5, RGN, RHO, RHOB, RHOC, RIDA, RIGI, RNASE4, RPL11, RPS5, RPS6, RTN4, S100A10, S1PR1, SCARB2, SCD, SCP2, SDCBP, SDS, SERPINA4, SERPINA6, SERPINA7, SEZ6, SLC10A1, SLC19A2, SLC20A1, SLC22A7, SLC22A8, SLC25A13, SLC25A39, SLC25A4, SLC37A4, SLC3A2, SLC46A1, SLC4A4, SLC66A3, SLC6A13, SLCO1B3, SLCO2A1, SLCO2B1, SMOX, SPINK1, SPTAN1, SRM, SRXN1, STAC3, SULT1C3, SULT1E1, TAGLN2, TCEAL9, TES, THRSP, TIMP1, TKFC, TMEM120A, TMEM184C, TNFRSF12A, TRIB3, TSPAN8, TTC36, TUBB6, TUSC3, UBA52, VDAC2, VNN1, WDR1, XDH, YWHAH

Column: s12918-014-0093-3-S1.xlsx-Sheet1-Topic19
Caption: loss and maximum likelihood approach in a space of the number of topics between **1**  Additional file 1: Table S1Top 300 genes that represent each topic  Click here for file
Genes (242): A1BG, A2M, ABCC3, ABCG5, ABTB3, ACLY, ACMSD, ACOT4, ACSF2, ACSL4, ACSL5, ACSM2A, ACSM3, ACSM5, ACSS2, ADH1A, ADH5, ADH7, AFM, AGMO, AGT, AKR1C1, AKR1C3, AKR1D1, AKR7A3, ALCAM, ALDH1A1, ALDH1B1, AMD1, AOX1, APOA4, AQP9, ARHGEF3, ARL6IP1, ARMC9, ASPG, ATP1B1, AVPR1A, BBS2, BDH2, BST2, C6, CA2, CAVIN3, CD14, CD320, CD63, CDC50B, CDH17, CELA1, CHCHD6, CHD1L, CHEK1, CHMP4C, CIB2, CIMAP1B, CITED2, CPQ, CPT1A, CREM, CRYBG2, CSAD, CSRP1, CXCL12, CYP1A2, CYP7A1, DAO, DDAH1, DDHD1, DEXI, DGAT2, DHRS7, DPT, DSC2, DSG2, DUSP1, EBP, EDEM1, EFNA1, EHHADH, ELOVL6, ENPP2, ETHE1, FABP2, FABP7, FADS2, FAM111A, FAM89A, FBXO3, FDX1, FGL1, FIG4, FLVCR2, FMO1, FYCO1, FZD4, G6PC1, G6PD, GADD45G, GCLM, GFRA1, GK, GPAM, GPAT4, GPLD1, GPT, GSTA3, GSTA5, GSTK1, GSTM3, HAL, HAMP, HAO1, HAO2, HBB, HDAC2, HHEX, HMGN3, HSD11B1, HSD11B2, HSD17B2, HSD17B7, HSD3B7, HSPB1, IDH2, IFITM3, IL33, INHBC, INMT, INSIG2, IRGM, IRX1, KCNN2, KMO, KRT8, LBP, LECT2, LIMS2, LIPA, LRP11, LRTM2, LTC4S, MAN1A1, MANBA, MAP2K3, MARVELD1, MDFIC, ME1, MLC1, MSH3, MTMR7, MTTP, NAPRT, NAT8, NIM1K, NOX4, NQO1, NR1I3, NT5E, NUCB2, NUPR1, OAF, OAT, OMD, PC, PDK4, PEPD, PHLDA3, PHTF1, PHYH, PIK3C2G, PKIB, PLAAT3, PLBD1, PLEKHB1, PNPLA3, POLG2, PPP2R1B, PRLR, PRODH, PRODH2, PRTFDC1, PSMB10, PTGIS, R3HDM2, RB1, RCAN2, RETSAT, RMDN2, RTN4, RXRG, SCRN1, SDC1, SDF2L1, SDS, SEC11C, SELENOW, SERPINA4, SERPINA6, SESN1, SEZ6, SGK1, SLC16A10, SLC22A5, SLC22A8, SLC23A1, SLC27A5, SLC29A1, SLC39A4, SLC46A1, SLC6A6, SNRNP25, SORL1, SPINK1, SPTAN1, SQOR, SRD5A1, ST8SIA3, STAC3, STS, SULT1C3, SULT1E1, THRSP, THUMPD1, TLE1, TM7SF2, TM7SF3, TMEM11, TMEM123, TMEM150A, TMT1B, TNFSF13, TP53INP2, TPST1, UBD, VAMP7, VANGL1, VNN1, XBP1, XPNPEP2, YPEL3, ZMIZ2

Column: s12918-014-0093-3-S1.xlsx-Sheet1-Topic20
Caption: loss and maximum likelihood approach in a space of the number of topics between **1**  Additional file 1: Table S1Top 300 genes that represent each topic  Click here for file
Genes (264): AASS, ABAT, ABCG5, ABCG8, ABHD2, ABHD4, ACAD11, ACADL, ACADM, ACADVL, ACAT1, ACBD4, ACMSD, ACO1, ACO2, ACOT1, ACOT2, ACOT7, ACOT8, ACOT9, ACSL3, ACSM5, ADH4, ADH7, ADRA1B, AGMAT, AIG1, AKR1C1, ALCAM, ALDH1A1, ALDH1B1, ALDH1L2, ALG8, ANXA7, APCS, APEH, APIP, APOA2, APOA4, APOA5, APOC2, APOM, APOO, AQP3, AQP7, AQP9, ASNS, ASPG, ASS1, ATF5, BBS2, BCKDHA, BMF, BMP7, C1R, C1S, C4B, C6, C8A, CD46, CD47, CDH2, CELA1, CFH, CFI, CHCHD3, CHCHD6, CHKB, CHRNA2, CIDEA, COMMD6, COQ10A, CPQ, CPT1B, CR1L, CRAT, CSRP1, CTSC, CXCL12, CYP17A1, CYP1A2, DAO, DAP, DECR1, DGAT1, DGAT2, DHDDS, DHRS4, DHRS7, DNAJC3, DPT, DTD1, DUSP1, ECH1, ECI1, EHHADH, ELOVL6, ENPP1, EPCAM, ERGIC1, EXTL1, F5, FABP3, FABP7, FADS1, FADS2, FBP2, FETUB, FGL1, FMO1, FN1, FN3K, GALE, GAS6, GCDH, GLS2, GM2A, GPX2, GSDMD, GSTA5, H4C2, HADHB, HAL, HAO2, HDC, HDHD3, HEXIM1, HIBCH, HMGCL, HPGD, HSD11B1, HSD11B2, HSPB1, HSPE1, IFITM3, IGFALS, IL17RA, IMMT, IMPA2, INSIG2, ITIH1, ITIH4, KGD4, KMO, KRT23, KRTAP1-5, LCAT, LPIN2, LRP3, LRPPRC, MAN1A1, MASP1, MBL2, MCRIP2, ME1, MECR, MFSD2A, MGAT4B, MGLL, MIMS2, MIOX, MIPEP, MPC1, MRPL49, MRPS18B, NAP1L1, NAT8, NDUFA3, NDUFAB1, NDUFS1, NIM1K, NIPAL2, NOX4, NPDC1, NSMCE1, NUDT7, NUPR1, OAF, OAT, P2RY2, P4HB, PAPSS2, PDCD4, PEX11A, PEX19, PIK3C2G, PIR, PKIB, PKLR, PMM1, PON2, PON3, PRODH, PRXL2B, PSMA1, PSMA4, PSMB4, PSMB7, PSMD2, PSMD8, PTPRF, RDH10, RGN, RIDA, RPRM, RTN4, SAA4, SCD, SDC1, SDC2, SDF2L1, SEL1L, SELENOW, SERPINA11, SERPINA4, SERPINA7, SERPINF1, SERPINF2, SEZ6, SLC22A1, SLC25A13, SLC25A25, SLC26A1, SLC27A1, SLC27A2, SLC27A5, SLC2A2, SLC31A1, SLC37A4, SLC38A3, SLC39A8, SLC3A2, SLC43A1, SLC46A1, SLCO1B3, SNX10, SORL1, SPP2, SRD5A1, ST6GAL1, STAC3, STARD3NL, SUCLG1, TIMCC, TIMM21, TKFC, TM7SF2, TMEM106B, TMEM120A, TMEM184C, TRAM1, TSKU, TTC36, TUSC3, UCP3, UGP2, UGT2B15, UQCRC1, USP2, VLDLR, VNN1, XDH, XPNPEP2, ZDHHC2

Column: s12918-014-0093-3-S1.xlsx-Sheet1-Topic21
Caption: loss and maximum likelihood approach in a space of the number of topics between **1**  Additional file 1: Table S1Top 300 genes that represent each topic  Click here for file
Genes (246): A2M, ABCG5, ACLY, ACMSD, ACOT12, ACSM2A, ACSM3, ACSM5, ACY3, ADH4, ADORA2B, AHR, AKR1C1, ALDH1B1, ANGPTL4, AOX1, ARL4A, ARL8B, ASMT, ATP1B1, AVPR1A, B4GALNT1, BAIAP2L1, BCKDHB, BCL6, BHLHE40, BTG1, CAVIN3, CCN2, CCND1, CD14, CDH17, CDKN1A, CEBPB, CFAP20, CIB2, CIDEA, CIDEC, CISH, CLDN2, CMC1, COMT, COQ10B, CPT1A, CROT, CRY1, CSNK1D, CSRP1, CYP17A1, CYP1A2, CYP4B1, CYP7A1, CYP8B1, DCAF13, DDHD1, DDIT4, DNAJB9, DUSP1, DUSP6, ECH1, EDEM1, EFNA1, ELOVL6, ENC1, EPHX2, ETS2, FAM111A, FAM89A, FDX1, FKBP5, FMO1, FMO3, FOXA2, FOXO1, FZD1, FZD8, G0S2, G6PC1, GABARAPL1, GADD45A, GADD45G, GCK, GLRX, GNE, GNMT, GOT1, GPR146, GPT, GPT2, H6PD, HACL1, HAMP, HERPUD1, HES1, HJV, HMGCR, HMGCS1, HSDL2, HSPA1B, ID2, ID3, IDI1, IER3, IFIT1, IGFALS, IGFBP1, IL6R, INMT, INSIG2, IP6K2, IRF1, JUN, JUND, KLF13, KLF15, KLF9, LBP, LCN2, MAB21L3, MAFB, MAP3K1, MARVELD1, MCM10, ME1, MFSD2A, MID1IP1, MKNK2, MLC1, MOCOS, MSMO1, MSRA, MYC, N4BP2L1, NAMPT, NECTIN2, NEDD9, NET1, NFE2L2, NFIL3, NFKBIA, NFKBIZ, NNMT, NOCT, NOX4, NQO1, NR0B2, NR1I2, NR1I3, NRIP1, NUDT4, NUPR1, ONECUT1, ORM1, OSGIN1, P2RY2, PALD1, PALMD, PCK1, PCP4L1, PCSK9, PDE4B, PDIA5, PDK4, PDP2, PER2, PFKFB1, PGPEP1, PHLDA3, PHYH, PIK3R1, PIM3, PKDCC, PKLR, PLA2G12A, PLK2, PNPLA2, POLG2, POR, PPARGC1B, PPP1R3B, PPP1R3C, PPTC7, PRKAB1, PXMP4, RAB30, RAB38, RAPGEF4, RAPGEF5, RCAN1, RETREG1, RETSAT, RGS3, RPRM, RTN4IP1, RTP3, RXRG, S100A9, S1PR1, SCD, SDC4, SDS, SEPHS2, SERPINA7, SEZ6, SGK1, SGK2, SH3BP5, SHLD2, SIGMAR1, SLC16A10, SLC25A15, SLC25A22, SLC25A25, SLC27A5, SLC37A4, SLC38A2, SLC6A6, SLPI, SOCS2, SQOR, SRD5A1, SREBF1, SRSF4, STAC3, STAG1, STAT3, SULT1C2, TAT, TDO2, TENT5C, TLE1, TMEM106B, TMT1B, TSC22D3, TSKU, TUBA4A, TUBB2A, UBD, USP2, VCAM1, VNN1, WASL, WFDC2, WSB1, ZFP36, ZFP36L1

Column: s12918-014-0093-3-S1.xlsx-Sheet1-Topic22
Caption: loss and maximum likelihood approach in a space of the number of topics between **1**  Additional file 1: Table S1Top 300 genes that represent each topic  Click here for file
Genes (242): A2M, ABCG5, ABCG8, ACLY, ACSM3, ACSM5, ACY3, ADORA2B, AHCTF1, AHR, AKR1C1, AMACR, AMMECR1L, ANGPTL4, AOX1, ARL4A, ATF4, ATP1B1, AVPR1A, B3GNT2, B4GALNT1, BAIAP2L1, BCL6, BHLHE40, BIRC2, BTG1, BTG2, CCDC117, CCDC126, CCN2, CCNL1, CDH17, CDKN1A, CEBPA, CHKA, CISH, CLDN2, CLK1, COMT, CPEB2, CREG1, CREM, CROT, CSNK1D, CYP17A1, CYP1A2, CYP7A1, CYP8B1, DBR1, DDIT4, DUSP1, DUSP5, DUSP6, EFNA1, ELL, ENC1, EPHX2, ETS2, EVA1A, FAM111A, FAM117B, FAM89A, FMO1, FOXA1, FOXA2, FOXA3, FZD1, FZD8, G0S2, G6PC1, GADD45A, GADD45G, GCK, GGNBP2, GNE, GNL3, GPSM2, GREM2, H1-0, H6PD, HACL1, HAMP, HBB, HELZ2, HERPUD1, HES1, HEXIM1, HHEX, HSD3B7, HSPA1B, ICAM1, ID2, ID3, ID4, IDI1, IER2, IER3, IER5, IFIT1, IGFALS, IGFBP1, IL1A, IL6R, INMT, IP6K2, IRF1, IRS2, IRX1, IST1, JUN, JUND, KDM6B, KLF10, KLF13, KLF15, KMT2E, LRIG3, MAB21L3, MAD2L1BP, MAFB, MAP3K1, MARVELD1, ME1, MEOX2, MFSD2A, MID1IP1, MKNK2, MLC1, MPZL2, MSMO1, MSRA, MYC, MYD88, NAMPT, NEDD9, NET1, NFE2L2, NFIL3, NFKBIA, NFKBIZ, NIM1K, NOCT, NQO1, NR0B2, NR1I3, NR3C1, NRIP1, NUAK2, NUPR1, ONECUT1, OSGIN1, PALMD, PDK4, PDZRN3, PFKFB1, PHF23, PHLDA3, PIM3, PKDCC, PLEKHF1, PLK2, PNRC1, POLG2, POR, PPCS, PPP1R10, PPP1R3B, PPP1R3C, PRIM1, PRKAB1, PXMP4, R3HDM2, RBM47, RCAN1, REEP6, RETSAT, RGS3, RIN2, RIPK2, RIPK4, RND3, RNF19A, RNF39, RORA, RPRM, RTP3, RTP4, SAT1, SDC4, SDS, SEPHS2, SERPINA7, SERTAD1, SEZ6, SGK1, SIGMAR1, SLC25A15, SLC25A22, SLC25A25, SLC38A2, SLC43A1, SLC45A3, SLC6A6, SLPI, SMAD1, SOCS2, SPG7, SQLE, SQOR, SRRM2, SRSF4, SRSF5, STAC3, STAG1, STARD4, STBD1, STS, SULT1C2, SVIL, TAT, TBC1D14, TFRC, THRSP, TIPARP, TOB1, TRAK1, TRIB3, TSC22D3, TSKU, UBD, UGP2, USP2, USP38, VASN, VEGFA, VGLL4, VPS37B, WFDC2, WSB1, XBP1, ZFP36, ZFP36L1

Column: s12918-014-0093-3-S1.xlsx-Sheet1-Topic23
Caption: loss and maximum likelihood approach in a space of the number of topics between **1**  Additional file 1: Table S1Top 300 genes that represent each topic  Click here for file
Genes (276): A1CF, AARS1, ABCA1, ABCB4, ABCC6, ACAD11, ACADSB, ACLY, ACO1, ACOX3, ACTN4, ADGRL2, AGRN, AHCYL1, AHR, AKAP13, AKT2, ALCAM, ALDH6A1, AMFR, ANKFY1, ANKH, ANKRD17, AOX1, AP1G1, APOB, APP, ARCN1, ARID1A, ATL2, ATL3, ATP11A, ATP1A1, ATP2A2, ATP2B1, ATP8B1, ATRN, BPTF, C4B, C5, CAND1, CANX, CAP1, CAPRIN1, CASP3, CAST, CCNL2, CDH2, CEACAM1, CGNL1, CLCN4, CLDN2, CLIC4, CLTC, CNOT1, COL18A1, COL4A1, COPA, COPG1, CPD, CPNE3, CPS1, CROT, CSNK1A1, DAAM1, DAB2, DDB1, DDX17, DDX3X, DDX46, DNAJC13, DPP4, DPYD, DSC2, DSP, DST, DYNC1H1, EFTUD2, EIF3A, EIF3C, ELOVL5, ENPP1, ENPP3, ENTPD5, EPRS1, ETNK1, ETS1, EXOC5, F5, FAM91A1, FAT1, FLNB, FN1, FNDC3B, FYCO1, GALNT1, GANAB, GDI2, GK, GNA12, GNAI3, GOLGB1, GOLPH3, GPAM, GPHN, GTF2I, HDLBP, HECA, HECTD1, HNF4A, HSPA9, HYOU1, IBTK, IDE, IGF2R, IL1R1, IMMT, IPO5, IRF6, ITGA1, ITGB1, JAK1, KIF1B, LARS1, LASP1, LDLR, LGALS8, LGR4, LMAN1, LRBA, LRP1, LRPPRC, LRRC59, LRRC8B, LTN1, LYST, MACF1, MAN1A1, MAN1A2, MAN2A1, MAOA, MAPK9, MASP1, MBL2, MBNL2, MET, MFN2, MFSD6, MPDZ, MPEG1, MPRIP, MTMR4, MTPN, MTUS1, MYCBP2, MYH9, MYO1B, NBR1, NCKAP1, NDST1, NEDD4, NFAT5, NFIA, NFIB, NNT, NR5A2, NRDC, NT5E, OGT, OPLAH, OPTN, OXR1, PARP14, PC, PCSK6, PEX1, PI4K2B, PICALM, PJA2, PKP4, PLEC, PLEKHB2, PLS3, PLXNB2, PNPLA8, PPAT, PPM1A, PPP1R3B, PPP4R3B, PRKAA2, PRKD3, PRPF8, PSME4, PTPN3, PTPRD, PTPRF, PUM1, RAB5B, RANBP2, RAPGEF2, RDX, RELN, RNF19A, RNF213, RNF4, RORA, RRBP1, RREB1, SARDH, SEC16B, SEC24C, SEC24D, SEC61A1, SEL1L, SFXN1, SGPL1, SH3D19, SIDT2, SLC20A2, SLC22A23, SLC25A13, SLC26A1, SLC30A1, SLC39A14, SLC41A2, SLC4A4, SLC6A6, SLCO2A1, SND1, SNRNP200, SORBS2, SPTAN1, SPTBN1, SPTBN2, SREBF1, SRRM2, ST6GAL1, STAG2, STT3B, SVIL, TEX2, TFRC, TGM2, TNKS2, TNRC6B, TRIM2, TRIO, TRIP12, TUT7, TXNRD1, UBA1, UBE3C, UBE4A, UBR1, UBR2, UBR5, UGGT1, USO1, USP24, USP47, USP8, USP9X, VAX2, VCP, VPS13B, XDH, XIAP, XPO1, XPOT, XYLB, ZBTB20, ZFC3H1, ZFHX3, ZFPM1, ZFYVE26, ZNRF2

Column: s12918-014-0093-3-S1.xlsx-Sheet1-Topic24
Caption: loss and maximum likelihood approach in a space of the number of topics between **1**  Additional file 1: Table S1Top 300 genes that represent each topic  Click here for file
Genes (265): ACKR3, ACTB, ACTN1, ACTR3, ADAM17, ADORA3, AIF1, AKR1B1, ANO6, ANXA1, ANXA2, ANXA3, ANXA5, AP1S2, APOBEC1, ARHGDIB, ARL11, ARPC1B, BGN, C1QA, C1QB, C1QC, C2, CAP1, CAPG, CASP1, CCDC80, CCL2, CCL21, CCL3, CCL5, CD163, CD38, CD47, CD48, CD53, CD5L, CD63, CD68, CD74, CD83, CDH17, CFD, CFP, CHSY1, CKB, CLEC4F, CLIC1, CLIC2, CMTM3, CMTM7, CNDP1, CNN3, CNP, COL14A1, COL1A1, COL1A2, COL3A1, COL4A1, COL4A2, COL5A2, CORO1A, CORO1B, COTL1, CRIP1, CSF1R, CST3, CSTB, CTSD, CTSS, CXCL10, CXCL16, CXCL9, CYBB, CYRIB, DAB2, DAPK1, DCN, DNASE1L3, DPP7, DPYSL2, EDNRB, EEIG2, EMB, EMP3, EPSTI1, EXO5, EZR, F2, FABP4, FAM111A, FCER1G, FCGR1A, FCGR2B, FCGR3A, FCN1, FERMT3, FGL2, FGR, FILIP1L, FLNA, FOLR2, FXYD2, FXYD5, GAS6, GBP2, GBP4, GJA1, GLIPR1, GMFG, GNAI2, GNGT2, GPNMB, GRN, GZMA, HBB, HCK, HMOX1, HOPX, HPGDS, HSPB1, ICAM2, ID3, IFI30, IFIT1, IFITM1, IFITM2, IFITM3, IFNGR1, IGFBP1, IGFBP3, IGFBP7, IGSF6, IL18, IL18BP, IL1B, IL2RG, IL7R, IQGAP1, ITGB2, ITM2C, KLF6, LAPTM5, LBP, LCN2, LCP1, LDHB, LGALS1, LGALS3, LGALS3BP, LGMN, LHFPL6, LILRA5, LILRB4, LOXL2, LRAT, LST1, LTA4H, LY6E, LY86, LYVE1, MARCKS, MARCKSL1, ME1, MGP, MRC1, MVP, MYADM, MYC, NAPSA, NPC2, NRROS, OAT, P2RY14, PCOLCE, PDGFRA, PF4, PKIB, PLA1A, PLA2G2D, PLA2G4A, PLAC8, PLAU, PLD4, PLEK, PLSCR1, PLTP, PLVAP, PRKCB, PRNP, PRSS23, PSAP, PSMB8, PSMB9, PTGS1, PTN, PTPN6, PTPRC, PYCARD, RAB32, RAC2, RAMP2, RARRES1, RETSAT, RGS2, RHOB, RTN4, S100A10, S100A4, S100A6, S100A8, S100A9, SCD, SDCBP, SELENOW, SERPINA7, SERPINB6, SERPINB9, SERPINE2, SERPINH1, SH3BGRL3, SHISA5, SIGLEC5, SKAP2, SLC15A3, SLC25A24, SLC25A4, SLC28A2, SLC40A1, SLC6A6, SLC7A7, SLFN12, SLPI, SPARC, SPN, SRGN, STK10, TAGLN, TAGLN2, TAP1, TCN2, TES, TFPI, TIFA, TIMP1, TMED3, TNFRSF11B, TNFRSF9, TPM4, TSPAN13, TSPAN3, TSPO, TUBB, TXNIP, TYROBP, UCP2, UNC93B1, UPP1, USP18, VASP, VCAM1, VIM, VOPP1, WIPF1, YBX3

Column: s12918-014-0093-3-S1.xlsx-Sheet1-Topic25
Caption: loss and maximum likelihood approach in a space of the number of topics between **1**  Additional file 1: Table S1Top 300 genes that represent each topic  Click here for file
Genes (261): A1BG, ABCG5, ABCG8, ABHD1, ABLIM3, ACOT2, ACSL1, ACSM2A, ACSM5, ADIPOR1, AGMAT, AGMO, AGT, AKR1C1, AKR1C3, AKR7A3, ALDH1B1, ALDH1L2, ALDH3A2, ANXA5, APOA4, AQP9, ARMC10, ARRDC2, ATOH8, ATP1A1, BAIAP2L1, BDH1, BPNT1, BRI3, BZW1, C1QBP, C1R, C1S, C4BPB, CA2, CBS, CC2D1B, CCND1, CCT2, CCT3, CCT4, CCT5, CD9, CDH1, CEACAM1, CELA1, CEP44, CHDH, CIDEA, CITED4, CLDN2, CNN3, COL3A1, CREM, CRYAB, CRYL1, CSAD, CSRP1, CSRP2, CTPS1, CTR9, CYP17A1, CYP1A2, CYP26A1, CYP51A1, CYP8B1, DACT2, DDC, DECR2, DEXI, DHCR7, DHRS3, DHRS7, ECHDC1, EEF1B2, EEF2, EIF3D, EIF4A2, EIF5, ELOVL5, ENTPD4, EPCAM, EPHX1, EPRS1, ESM1, ETNK2, FABP7, FADS1, FADS2, FBXO3, FBXO8, FCHSD2, FDFT1, FKBP11, FKBP4, FKBP8, FMO1, GADD45G, GALK1, GAS6, GDF15, GJB2, GK, GLS2, GNG12, GORASP2, GPT, GPT2, GRTP1, GSTA5, GSTK1, H2AJ, HAMP, HAO2, HBB, HCST, HES1, HES6, HMGCS1, HSP90AB1, IBTK, ID2, IDI1, IGFALS, IGFBP1, IGFBP2, IMPDH2, INHBC, INMT, IPO4, ISYNA1, JUND, LDLR, LIFR, LIN7A, LMCD1, LRP1, MAL2, MBL2, MCFD2, MECR, MGAT4B, MKNK2, MME, MOSPD3, MPEG1, MPHOSPH8, MSMO1, MYC, MYO18A, NAT8, NCLN, NET1, NFIA, NGEF, NR0B2, NRDC, NT5E, NUCB1, NUDT4, NUS1, OAF, ORM1, OSBPL9, OSTC, P4HA2, PCDH18, PCSK6, PCSK9, PCTP, PDK4, PEPD, PFKFB1, PGPEP1, PHYH, PIM3, PKDCC, PNPLA2, POLR1D, POLR3G, PPIF, PPP2R2B, PREP, PRKAG2, PRLR, PTPN2, PTPN3, PTPRF, RARRES2, RB1CC1, RBP7, RCAN2, RCL1, REEP5, REEP6, RGN, RGS3, RNF13, RPL11, RPL18A, RPS5, RPS6, RTN4, S100G, S1PR1, SCLY, SCN1B, SDC1, SDS, SEC14L2, SELENOW, SERPINA6, SERPINA7, SEZ6, SLC10A1, SLC22A1, SLC22A7, SLC22A8, SLC25A13, SLC3A1, SLC40A1, SLC41A2, SLC43A1, SLC6A13, SLC6A6, SLC6A9, SLCO2A1, SMYD2, SPINK1, SPTAN1, SQLE, SRM, SRSF6, ST6GAL1, STAC3, SULT1B1, SULT1C3, SULT1E1, TDO2, TGM2, TM7SF2, TMEM106B, TMEM41B, TMEM98, TNFRSF9, TP53INP2, TRAF4, TSC22D3, TSKU, TSPAN31, TTC36, UBA52, UBQLN1, UMPS, USP2, VEGFA, XDH, YWHAH, ZDHHC2, ZMIZ1

Column: s12918-014-0093-3-S1.xlsx-Sheet1-Topic26
Caption: loss and maximum likelihood approach in a space of the number of topics between **1**  Additional file 1: Table S1Top 300 genes that represent each topic  Click here for file
Genes (260): A2M, AADAC, ABAT, ABCD1, ABHD14B, ACADM, ACKR3, ACLY, ACOT13, ACSL1, ACY1, ADH4, ADHFE1, AKR1C1, AKR1C3, AKR1E2, AKR7A2, AKR7A3, ALDH1B1, ALDH3A2, ALDH9A1, ALOX15, ANKH, AOX1, AQP8, ARHGEF19, ARPC1B, ASNS, ASS1, BBOX1, BCL3, BDH1, BHMT2, BMF, BTG2, C4B, C4BPA, C4BPB, C5, C9, CAV2, CBS, CCL2, CCL21, CCND1, CEP41, CMBL, COQ10A, CP, CPNE8, CPS1, CPT2, CREM, CROT, CRY1, CRYL1, CTH, CXCL1, CXCL12, CYB5R3, CYP17A1, CYP2E1, CYP7A1, DAP, DCAF11, DDC, DEPDC7, DGAT2, DHRS3, DHRS7, DMGDH, DPP4, DPYS, DSC2, DUSP1, EEF1B2, EGF, EHHADH, ELOVL5, ENC1, ENPP2, ENTPD5, EPHX1, EPRS1, ERGIC1, ETHE1, ETNK2, ETS2, FAAH, FABP4, FADS1, FADS2, FAHD1, FGA, FGL1, FKBP4, FMO1, FXYD1, G0S2, G6PC1, GAMT, GAS6, GBE1, GCLC, GCLM, GDA, GK, GLS2, GLUD1, GNAT1, GPD1, GPT, GPT2, GSTM2, HADH, HAGH, HAL, HAMP, HES6, HGD, HMGCS2, HMOX1, HSD11B2, HSD17B11, HSD17B2, ICAM1, IDI1, IFITM3, IGF2BP3, IGFALS, IGFBP1, IGFBP2, IGFBP3, IL1R1, IL1RN, IL7, INMT, INSIG2, IRAK3, ITIH4, JAK3, JAM2, JUNB, KHK, KYNU, LACTB2, LAMC2, LBP, LCN2, LIN7A, LIPC, LRAT, LTB, MACROD1, MAOB, MAP7D1, MBL2, MCCC2, ME1, MGLL, MIMS2, MRO, MTMR7, NADK2, NAMPT, NDRG2, NFKBIZ, NHERF1, NNMT, NOCT, NPAS2, NUPR1, OAT, ORM1, OSBPL11, OTC, PC, PCCA, PCDH18, PCOLCE, PDK2, PIK3C2G, PKLR, PLA1A, PLA2G2A, PLIN2, PLS3, PON3, PPIF, PPM1B, PPP1R3B, PROCR, PRODH, PRXL2B, PTGR1, PTPN2, PTPN3, PTPRD, PTPRF, PYGL, QDPR, R3HDM2, RASSF3, RBM3, RCBTB2, RETREG1, RMDN2, RNASE4, S100A8, S100A9, SCD, SCLY, SDS, SELENBP1, SEMA4A, SEMA4G, SERPINA10, SERPINA11, SERPINA6, SERPINA7, SERPING1, SEZ6, SIRPA, SLC13A3, SLC13A5, SLC22A23, SLC23A1, SLC25A25, SLC26A1, SLC2A2, SLC37A4, SLC39A14, SLC44A1, SLC4A4, SLC6A6, SLC7A7, SLCO1B3, SOCS3, SOD2, SORD, SPINK1, SQLE, SREBF1, STAC3, STAT3, STEAP4, TEX2, TFR2, TIMP1, TKFC, TKT, TMED3, TMT1B, TNFRSF1A, TNFRSF21, TNFRSF9, TSKU, TTPA, UGP2, XPNPEP2
